Paper: PMC11677397
Gene lists read by software from the paper's tables and supplementary files (Rummagene). Names were converted to human gene symbols, whatever the organism studied; row order is not kept.

Column: metabolites-14-00659.nxml-Table_1-Human_Gene
Genes (27): ALPG, ALPI, ALPL, ALPP, ARSA, ARSB, ARSD, ARSF, ARSG, ARSH, ARSI, ARSJ, ARSK, ARSL, ENPP1, ENPP2, ENPP3, ENPP4, ENPP5, ENPP6, ENPP7, GALNS, GNS, IDS, SGSH, SULF1, SULF2
